Paper: PMC9685809
Gene lists read by software from the paper's tables and supplementary files (Rummagene). Names were converted to human gene symbols, whatever the organism studied; row order is not kept.

Column: DataSheet_2.pdf-0-MTOR
Caption: Click here for additional data file
Genes (16): APC, AXIN2, CEBPA, CSF1R, ERBB4, FBXW7, FGFR1, JAK1, KLLN, KRAS, LRP1B, MET, PDGFRB, POLH, RB1, TP53

Column: DataSheet_2.pdf-1-TP53
Caption: Click here for additional data file
Genes (37): AMER1, APC, ATM, B2M, BRAF, BRCA2, CDH1, CDK6, CDKN2B, CHD4, CYLD, EP300, ERBB4, FANCD2, FGFR2, JARID2, KEAP1, KMT2A, KRAS, LZTR1, MAP2K4, NSD1, PIK3R1, PRKCI, PTEN, RECQL4, RNF43, RPTOR, SLC3A2, SMAD4, SMARCA4, SMARCB1, SRC, TGFBR2, TMPRSS2, TP53, TTF1

Column: DataSheet_2.pdf-2-APC
Caption: Click here for additional data file
Genes (31): AMER1, APC, ATM, B2M, BRAF, BRCA2, CDK6, CDKN2A, CYLD, EP300, ERBB4, FANCD2, JARID2, KMT2A, KRAS, LZTR1, MAP2K4, NSD1, PIK3R1, RECQL4, RNF43, RPTOR, SLC3A2, SMAD4, SMARCA4, SMARCB1, SRC, TGFBR2, TMPRSS2, TP53, TTF1

Column: DataSheet_2.pdf-3-TGFBR2
Caption: Click here for additional data file
Genes (40): APC, ARID1B, ASXL1, ATM, B2M, BAP1, BAX, BRD4, CASP8, CDK12, CHD4, CREBBP, DOT1L, EP300, FBXW7, FLT4, GRIN2A, KDR, KMT2B, MSH2, NAT1, NBN, NRG1, NSD1, PIK3C3, PLCB4, POLD1, POT1, PRDM1, PRKCI, PRKN, PTCH1, QKI, RAD50, RAD54L, RNF43, RRM1, SMARCA4, TGFBR2, TSC1

Column: DataSheet_2.pdf-4-NF1
Caption: Click here for additional data file
Genes (40): ABCB1, APC, ARID1A, ATM, ATR, AURKA, BARD1, BRCA2, BRD4, CBLB, CDK12, CHD4, CYSLTR2, EMSY, ERCC5, FANCC, FLCN, FLT1, GATA1, GRIN2A, KMT2A, KMT2C, NBN, NFE2L2, NOTCH1, PDGFRA, PGR, PIK3R1, PMS2, POLE, RAF1, RET, RHOA, ROS1, SETD2, SMARCA4, TAP2, TET2, THADA, TOP2A

Column: DataSheet_2.pdf-5-BRCA2
Caption: Click here for additional data file
Genes (39): ALK, APC, AR, ARID2, ATR, BARD1, CBLB, CDA, CYP2D6, EPAS1, ERBB4, FANCC, FANCD2, FAT1, FGFR2, FH, GRIN2A, HGF, IFNG, KITLG, LRP1B, LYN, MAP2K4, MAP3K1, MLH3, NTRK2, PDGFRB, PIK3CA, PKHD1, PREX2, RET, ROS1, RPTOR, SETD2, SF3B1, TAP2, TGFBR2, WAS, WRN

Column: DataSheet_2.pdf-6-XPC
Caption: Click here for additional data file
Genes (38): ADGRB3, AKT1, APC, ATM, BLM, BRCA2, CASP8, CTNNB1, CYLD, CYSLTR2, DOT1L, EP300, ETV6, FANCC, FANCI, FAT1, IL7R, JAK1, LRP1B, MAP2K4, MAP3K4, MPL, MRE11, MTOR, NSD1, PDE11A, PDGFRA, PIK3R1, PLK1, PRKCI, PTK2, PTPN11, SETD2, TAP2, TEK, TUBB3, XRCC2, ZNF217

Column: DataSheet_2.pdf-7-CHEK2
Caption: Click here for additional data file
Genes (38): AFDN, AMER1, APC, ATIC, ATM, ATRX, BRIP1, CDC73, CHEK2, CTNNB1, DTL, ESR1, FAT1, FOXP1, HSPH1, IFNE, IKBKE, JAK2, KMT2B, MSH2, MUTYH, NBN, NF1, NF2, NFE2L2, NKX2-1, PDE11A, PDGFRA, PGR, PKHD1, POT1, PREX2, PRKAR1A, PTPN13, QKI, ROS1, TAP1, WAS

Column: DataSheet_2.pdf-8-AXL
Caption: Click here for additional data file
Genes (42): ABCB1, AR, ATM, ATR, AXL, BMPR1A, BRCA1, BTK, CRKL, CTNNB1, CYP2A6, DPYD, ERBB4, ERBIN, ERCC4, ERCC5, ESR1, FANCD2, FAT1, FBXW7, FGFR1, FGFR3, FGFR4, GRM8, IGF1R, KMT2B, LRP1B, MAP3K1, MSH2, MTOR, NTRK1, PDGFRA, PIK3CA, PKHD1, RAD50, RAD51C, RAF1, SMAD2, TGFBR2, TP53, TPMT, TUBB3

Column: DataSheet_2.pdf-9-FANCF
Caption: Click here for additional data file
Genes (30): AMER1, APC, ATM, BRAF, CDKN1B, DENND1A, DLL3, ERBB3, EXT1, FAT1, FLT3, GNAS, GRIN2A, IDH1, KRAS, LHCGR, MEN1, NQO1, NRG1, PKHD1, POLD1, PREX2, PRKCI, PTPRD, SETBP1, SMAD4, SMARCA4, SMO, TP53, TUBB3

Column: DataSheet_2.pdf-10-APC
Caption: Click here for additional data file
Genes (24): ALK, AMER1, APC, ATRX, CYP2D6, DOT1L, DPYD, FAT1, FBXW7, FLT4, GNAS, GRM3, IGF1R, KIT, KRAS, MRE11, MYC, NFE2L2, PPARD, PRDM1, RECQL4, RET, TP53, ZNF703

Column: DataSheet_2.pdf-11-APC
Caption: Click here for additional data file
Genes (24): APC, BMPR1A, BRAF, CDK8, ERBB3, ERCC5, KEAP1, KRAS, LRP1B, MAX, MITF, MLH1, PBRM1, PDCD1, PDK1, PTEN, RAD51B, SMAD2, SMAD3, SMAD4, SRC, TOP1, TP53, TSC2

Column: DataSheet_2.pdf-12-SMAD3
Caption: Click here for additional data file
Genes (16): APC, AR, ARID2, BRAF, CHD8, DOT1L, HGF, IGF1R, JARID2, KRAS, PKHD1, SDHD, SMAD2, SMAD4, SOX2, TP53

Column: DataSheet_2.pdf-13-APC
Caption: Click here for additional data file
Genes (12): APC, ARID2, CREBBP, EPHA5, ERBB3, FBXW7, KMT2A, KRAS, NF1, NTRK3, PIK3CA, PRKDC

Column: DataSheet_2.pdf-14-TOP1
Caption: Click here for additional data file
Genes (32): APC, ARID1A, ARID1B, ATM, BAP1, CHEK1, CHEK2, CTNNB1, EPHA5, ERBB2, FAT1, FBXW7, FLCN, GATA3, GATA4, GNAS, KRAS, LRP1B, MAP3K1, MED12, MITF, PDGFRB, PGR, PKHD1, RECQL4, SMAD3, SOX2, SRC, TERT, TP53, TSC2, ZNF217

Column: DataSheet_2.pdf-15-KRAS
Caption: Click here for additional data file
Genes (39): AKT1, APC, ARID1A, B2M, BRCA2, BTK, CHD4, CHD8, DNMT3A, EPHA2, EPHA3, FANCC, FLT4, GRIN2A, IDH1, IGF1R, JARID2, KMT2A, KMT2D, MECOM, MED12, MEN1, NBN, PAK3, PIK3CA, PLCB4, POLD1, PRSS1, PTCH1, RAD50, RET, RNF43, RUNX1T1, SMARCA4, TERT, TGFBR2, THADA, TP53, TSHR

Column: DataSheet_2.pdf-16-BUB1B
Caption: Click here for additional data file
Genes (29): APC, ARID2, DDR2, DNMT3A, EPAS1, ERCC4, GATA6, GRIN2A, GSTT1, KMT2B, MSH6, NBN, NRAS, PALLD, PBRM1, PIK3R1, POLD1, PRDM1, PREX2, PTCH1, RAF1, RECQL4, RET, SLC3A2, SMAD2, SOS1, THADA, TOP2A, TP53

Column: DataSheet_2.pdf-17-BTG2
Caption: Click here for additional data file
Genes (41): APC, BAP1, BAX, BRCA2, CBL, CHD8, CREBBP, CTNNB1, EP300, FAT1, FBXW7, FGF19, FGFR3, FGFR4, FOXA1, GATA6, GNAS, IRF2, JAK1, JARID2, KDM5A, MCL1, MET, NBN, NOTCH1, NOTCH2, PDCD1, PGR, PPARD, RECQL4, ROS1, RPTOR, SDHB, SETD2, STAT3, STK11, SUFU, TNFAIP3, TOP2A, TUBB3, UGT1A1

Column: DataSheet_2.pdf-18-KRAS
Caption: Click here for additional data file
Genes (40): APC, ARID1A, ATR, B2M, BRCA2, BRD4, CBL, CREBBP, CUX1, DENND1A, DICER1, DNMT3A, EPHA5, ERCC5, FANCF, FANCM, FAT1, FGFR3, GATA6, HGF, INPP4B, KDM5A, LRP1B, MAP3K1, MAP3K4, MLH3, MSH2, NOTCH1, PDE11A, PIK3CA, PMS2, PTCH1, RAD50, RAD54L, RRM1, SKP2, TGFBR2, THADA, TP53, TTF1

Column: DataSheet_2.pdf-19-APC
Caption: Click here for additional data file
Genes (33): APC, ARID1A, AXIN2, BAX, BMPR1A, CDC73, CHD4, CSF1R, CTCF, DICER1, EP300, ERBB4, FANCI, FGFR1, FLCN, KMT2B, KRAS, MET, MLH1, MYC, NSD1, PLK1, PTEN, PTK2, RB1, RECQL4, RRM1, SLC3A2, SMAD2, TET2, TP53, WRN, ZNF703

Column: DataSheet_2.pdf-20-ARID1A
Caption: Click here for additional data file
Genes (38): ALK, APC, AXIN2, BRAF, BUB1B, CDK12, CDKN1B, CHD8, CHEK2, CYP2A6, EPHA5, ERBB3, ERBB4, FANCI, FANCM, FAT1, FLT1, GATA1, KRAS, LRP1B, MSH6, NOTCH1, NPM1, PALLD, PDE11A, POT1, PREX2, PRKDC, PTPN13, QKI, RICTOR, SMAD4, SMARCA4, SPRED1, STAT3, TP53, TTF1, ZNF217

Column: DataSheet_2.pdf-22-AR
Caption: Click here for additional data file
Genes (40): ABCB1, APC, ATIC, ATR, ATRX, BAD, CBL, CCNE1, CTNNB1, CXCR4, DICER1, DPYD, EP300, FANCD2, FANCG, GNAS, GRIN2A, KRAS, LRP1B, MCL1, MET, MITF, MRE11, PIK3CA, PKHD1, POLE, PPP2R1A, PREX2, PTPN13, RAC1, ROS1, SMAD4, STAG2, STAT3, TEK, TOP2A, TP53, TP63, WT1, ZNF217

Column: DataSheet_2.pdf-23-RB1
Caption: Click here for additional data file
Genes (32): AIP, APC, ATM, B2M, BUB1B, CHD8, EPHA3, ERBB2, FGFR2, FLCN, IFNGR2, IGF2, JAK1, JARID2, KMT2A, LHCGR, LRP1B, LZTR1, MLH3, MSH6, NOTCH2, PBRM1, PIK3CA, PKHD1, PMS2, RAD50, RARA, RNF43, ROS1, SMO, SPRED1, TAP1

Column: DataSheet_2.pdf-24-ZNF217
Caption: Click here for additional data file
Genes (30): AKT1, ALK, APC, ATM, BMPR1A, BTK, BUB1B, CUL3, CXCR4, EGFR, ERBB4, ESR1, FANCG, FLT1, GNAS, JAK3, KDM5A, KIT, KRAS, NOTCH2, PAK3, PIK3CA, PKHD1, PTEN, RICTOR, RNF43, SPRY4, TEK, TOP1, TP53

Column: DataSheet_2.pdf-25-BRD4
Caption: Click here for additional data file
Genes (21): AMER1, APC, ASXL1, BRAF, BRCA2, CDC73, CREBBP, DNMT3A, FANCA, FLCN, KRAS, LRP1B, NOTCH1, NTRK3, PDE11A, PIK3CA, PKHD1, RECQL4, RNF43, SMAD4, TP53

Column: DataSheet_2.pdf-26-XPC
Caption: Click here for additional data file
Genes (36): ABCB1, AKT3, APC, ATM, ATRX, BRCA2, CDK12, CUL3, CXCR4, DDR2, DTL, EGFR, EPAS1, FANCC, FAT1, FBXW7, FLT4, GRIN2A, GRM8, IDH1, IL7R, KMT2A, LHCGR, LRP1B, MRE11, MSH2, NSD1, PDE11A, PPP2R1A, PREX2, PTEN, RAD54L, ROS1, SETD2, SMAD2, TUBB3

Column: DataSheet_2.pdf-27-NSD1
Caption: Click here for additional data file
Genes (35): AKT3, APC, BLM, CCN6, CHD4, CYP2D6, DDR2, DICER1, DOT1L, EMSY, ERBB4, ERCC2, FAT1, FGFR2, FLT3, GATA4, GRM3, HDAC9, IFNA6, IFNGR2, IGF1R, KDM5A, NSD1, PDGFRB, PIK3C3, PIK3R1, POLE, PTCH1, PTK2, PTPN13, RAD51C, RAD51D, SRC, TAP1, ZNF217

Column: DataSheet_2.pdf-28-ALK
Caption: Click here for additional data file
Genes (33): APC, ARID1A, ATF1, ATIC, ATM, ATR, BMPR1A, BRCA2, CDK8, CHD8, CRKL, CTNNB1, ERBB4, ERCC1, EXT1, EXT2, FANCD2, FAT1, FBXW7, GRIN2A, KDR, KMT2B, MAP3K1, NRG1, NSD1, PIK3CA, PKHD1, PLCB4, ROS1, SETD2, SMAD2, TERT, TP53

Column: DataSheet_2.pdf-31-GRIN2A
Caption: Click here for additional data file
Genes (26): ABCB1, ASXL1, ATR, BRCA2, CTCF, DPYD, FAT1, LYN, MAP3K1, MSH6, PALB2, PBRM1, PDGFRB, PGR, PIK3CA, PIK3R1, RICTOR, RNF43, ROS1, SETD2, TERT, TNFAIP3, TSHR, WRN, XRCC2, ZNF217

Column: DataSheet_2.pdf-32-PMS2
Caption: Click here for additional data file
Genes (27): ABCB1, ALK, APC, ATM, ATR, CASP8, DPYD, ESR1, EZH2, FLT3, FLT4, GRIN2A, GRM3, GRM8, KDM5A, LHCGR, LRP1B, MLH3, MPL, NFE2L2, NRG1, PAX5, RAD51, ROS1, RUNX1T1, SETD2, TP63

Column: DataSheet_2.pdf-33-NF1
Caption: Click here for additional data file
Genes (30): AMER1, APC, ARID1B, ATM, ATR, AXL, BAP1, BRIP1, CDK8, CEP57, CSF1R, DAXX, ERBB3, ERBB4, FANCL, FGFR1, GNAS, IGF1R, KDR, KRAS, NTRK3, PDGFRA, PIK3CA, PKHD1, PTEN, PTPN13, RICTOR, ROS1, SMAD4, TTF1

Column: DataSheet_2.pdf-36-ATR
Caption: Click here for additional data file
Genes (26): BRCA1, CHD8, DAXX, DOT1L, ERCC4, FLCN, GRIN2A, IFNA6, IL7R, JARID2, LRP1B, MSH6, NF1, NTRK1, PALB2, PIK3C3, PLK1, POLH, PRDM1, PREX2, PTCH1, PTEN, RECQL4, STAG2, TSHR, WRN

Column: DataSheet_2.pdf-39-PBRM1
Caption: Click here for additional data file
Genes (25): APC, AXL, BRCA2, CHD4, CHD8, CHEK2, DOT1L, EPHA5, FBXW7, GATA6, GRIN2A, GRM8, IDH1, KRAS, MDM2, NF1, PALB2, PGR, PKHD1, PLCB4, PMS1, POLH, PTEN, SMO, TP53

Column: DataSheet_2.pdf-42-FLT1
Caption: Click here for additional data file
Genes (14): ARID1B, BRD4, CDKN2A, CHD8, CREBBP, CYLD, IKBKE, MTOR, NOTCH1, NOTCH2, PLK1, QKI, RET, TSHR

Column: DataSheet_2.pdf-43-FLCN
Caption: Click here for additional data file
Genes (23): APC, AR, ARID1A, ARID1B, ARID2, AXL, B2M, CDKN1C, CYLD, EGFR, ERBB3, FANCD2, FBXW7, FLT3, KRAS, LRP1B, NFE2L2, PIK3CA, PIK3R1, PKHD1, PRKN, RNF43, TP53

Column: DataSheet_2.pdf-44-SMAD4
Caption: Click here for additional data file
Genes (11): AMER1, APC, ATM, ATRX, EGFR, FLT4, INPP4B, KRAS, SMAD2, SMAD3, TP53

Column: DataSheet_2.pdf-45-TP53
Caption: Click here for additional data file
Genes (12): APC, AR, ARID1A, CTNNB1, ESR1, FGFR1, GNAS, KRAS, SRC, TOP1, TP53, ZNF217

Column: DataSheet_2.pdf-46-TP53
Caption: Click here for additional data file
Genes (28): AIP, ALK, AMER1, APC, ARAF, BRCA2, CDK12, CTCF, EMSY, EPHA3, FANCC, FGFR3, FLCN, KMT2A, KRAS, MED12, NRAS, PBRM1, PGR, PIK3CA, POLE, PREX2, PRSS1, RAD50, RB1, RPTOR, TP53, XPC

Column: DataSheet_2.pdf-47-PPP2R1A
Caption: Click here for additional data file
Genes (22): APC, AR, ARID1A, ARID2, AXL, BMPR1A, BRD4, CASP8, FANCM, FBXW7, KRAS, LZTR1, MED12, NF1, PLCB4, PRF1, PRKCI, SDHB, SMAD4, TERT, TP53, XPC

Column: DataSheet_2.pdf-48-PDK1
Caption: Click here for additional data file
Genes (39): AMER1, ASXL1, AXL, BRCA2, CASP8, CBLB, CDKN1C, CHD8, CREBBP, CXCR4, CYP2C9, DPYD, ERCC4, ESR1, EXT1, EXT2, FANCA, FAT1, GATA6, GRM8, IGF1R, KMT2B, MLH3, MTOR, NOTCH2, NOTCH3, NQO1, PBRM1, PDGFRA, POLE, PTPN13, RAC3, RET, SGK1, TEK, TET2, TP53, TSC2, ZNF703

Column: DataSheet_2.pdf-50-EZH2
Caption: Click here for additional data file
Genes (18): AMER1, APC, BRD4, CDH1, CDK12, DDR2, DICER1, ERBB4, FAT1, IGF1R, KDR, KMT2A, KRAS, MLLT3, NOTCH1, NTRK3, PIK3CA, TP53

Column: DataSheet_2.pdf-51-GNAS
Caption: Click here for additional data file
Genes (9): APC, CEP57, DPYD, FBXW7, KRAS, PIK3CA, PTPRD, SMAD4, TP53

Column: DataSheet_2.pdf-52-MDM2
Caption: Click here for additional data file
Genes (43): AFDN, APC, ARID1A, ASXL1, ATRX, AXL, BRCA2, CBLB, CDK6, CREBBP, EPHA5, ERBIN, ERCC4, FANCA, FANCD2, FBXW7, FLT3, GATA6, GNA11, GRM8, HDAC9, HGF, IDH1, IGF1R, IKBKE, JARID2, KDR, MAP3K1, MITF, MPL, MUTYH, MYCN, NTRK1, PTCH1, PTPN13, RPTOR, SETBP1, SGK1, SMARCA4, SMO, TAP1, TP53, TTF1

Column: DataSheet_2.pdf-53-FANCL
Caption: Click here for additional data file
Genes (42): APC, ATM, ATR, AXIN2, BAX, CBLB, CDKN1A, CTNNB1, DNMT3A, ERBB4, FANCI, FAT1, GRIN2A, JARID2, KDM5A, KIT, KRAS, LZTR1, MAP3K4, MGMT, MLH3, MSH6, MTOR, NOTCH1, NTRK2, PALB2, PDGFRB, PIK3R1, POLE, PRKN, RAF1, RECQL4, ROS1, RPTOR, RRM1, SMARCA4, SMARCB1, TOP2A, TP53, TTF1, WRN, XPC

Column: DataSheet_2.pdf-54-DUSP2
Caption: Click here for additional data file
Genes (9): APC, ESR1, FLT4, HNF1A, KRAS, NF1, PDGFRB, PGR, TP53

Column: DataSheet_1.pdf-0-Unnamed_0
Caption: tissue sample and the matched white blood cell sample from each patient (gene list, **Table S1**)  Click here for additional data file
Genes (32): ADH1B, AIP, AKT1, AKT2, AKT3, ALDH2, ALK, APC, AR, ARAF, ARID1A, ARID1B, ARID2, ARID5B, ASCL4, ASXL1, ATF1, ATIC, ATM, ATR, ATRX, AURKA, AURKB, AXIN2, AXL, B2M, BAD, BAK1, BAP1, BARD1, BAX, BCL2

Column: DataSheet_1.pdf-1-BCR
Caption: tissue sample and the matched white blood cell sample from each patient (gene list, **Table S1**)  Click here for additional data file
Genes (37): BIRC3, BLM, BRAF, BRCA1, BRCA2, BRD4, BRIP1, BTG2, BTK, BUB1B, CASP8, CBL, CBLB, CCND1, CCNE1, CD74, CDA, CDC73, CDH1, CDK10, CDK12, CDK4, CDK6, CDK8, CDKN1A, CDKN1B, CDKN1C, CDKN2A, CDKN2B, CDKN2C, CEBPA, CEP57, CHD4, CHD8, CHEK1, CHEK2, CREBBP

Column: DataSheet_1.pdf-2-CRKL
Caption: tissue sample and the matched white blood cell sample from each patient (gene list, **Table S1**)  Click here for additional data file
Genes (28): CSF1R, CTCF, CTLA4, CTNNB1, CUL3, CUX1, CXCR4, CYLD, CYP19A1, CYP2A13, CYP2A6, CYP2A7, CYP2D6, CYP3A5, CYSLTR2, DAXX, DDR2, DENND1A, DHFR, DICER1, DLL3, DNMT3A, DOT1L, DPYD, DUSP2, EGFR, EIF1AX, EP300

Column: DataSheet_1.pdf-3-EPAS1
Caption: tissue sample and the matched white blood cell sample from each patient (gene list, **Table S1**)  Click here for additional data file
Genes (38): EPCAM, EPHA2, EPHA3, EPHA5, ERBB3, ERBB4, ERCC1, ERCC2, ERCC3, ERCC4, ERCC5, ESR1, ETV1, ETV4, ETV5, ETV6, EWSR1, EXT1, EXT2, EZH2, EZR, FANCA, FANCC, FANCD2, FANCE, FANCF, FANCG, FANCI, FANCL, FANCM, FAT1, FBXW7, FGF19, FGFR1, FGFR2, FGFR3, FGFR4, FH

Column: DataSheet_1.pdf-4-FLCN
Caption: tissue sample and the matched white blood cell sample from each patient (gene list, **Table S1**)  Click here for additional data file
Genes (40): FLT3, FLT4, FOXA1, FOXL2, FOXP1, FRG1, GATA1, GATA2, GATA3, GATA4, GATA6, GNA11, GNAQ, GNAS, GRIN2A, GRM3, GRM8, GSTM1, GSTM4, GSTP1, GSTT1, HDAC2, HDAC9, HGF, HLA-A, HNF1A, HNF1B, HRAS, IDH1, IDH2, IFNA6, IFNB1, IFNE, IFNG, IFNGR1, IFNGR2, IGF1R, IGF2, IKBKE, IKZF1

Column: DataSheet_1.pdf-5-IL7R
Caption: tissue sample and the matched white blood cell sample from each patient (gene list, **Table S1**)  Click here for additional data file
Genes (33): INPP4B, IRF2, JAK1, JAK2, JAK3, JARID2, JUN, KDM5A, KEAP1, KIF1B, KIT, KITLG, KLLN, KMT2B, KMT2C, KRAS, LHCGR, LMO1, LRP1B, LYN, LZTR1, MAP2K4, MAP3K1, MAP3K4, MAX, MCL1, MDM2, MDM4, MECOM, MED12, MEF2B, MEN1, MET

Column: DataSheet_1.pdf-6-MGMT
Caption: tissue sample and the matched white blood cell sample from each patient (gene list, **Table S1**)  Click here for additional data file
Genes (39): MITF, MLH1, MLH3, MLLT1, MLLT3, MPL, MSH2, MSH6, MTHFR, MTOR, MUTYH, MYC, MYCN, MYD88, MYH9, NAT1, NBN, NCOR1, NF1, NF2, NFE2L2, NFKBIA, NKX2-1, NOTCH1, NOTCH2, NOTCH3, NPM1, NQO1, NRAS, NRG1, NSD1, NTRK1, NTRK2, NTRK3, NUTM1, PAK3, PALB2, PALLD, PARP1

Column: DataSheet_1.pdf-7-PARP2
Caption: tissue sample and the matched white blood cell sample from each patient (gene list, **Table S1**)  Click here for additional data file
Genes (36): PAX5, PBRM1, PDE11A, PDGFRA, PDGFRB, PDK1, PGR, PHOX2B, PIK3C3, PIK3CA, PIK3CD, PIK3R1, PIK3R2, PKHD1, PLAG1, PLCB4, PLK1, PMS1, PMS2, POLD1, POLD3, POLE, POLH, POT1, PPARD, PPP2R1A, PRDM1, PREX2, PRF1, PRKACA, PRKAR1A, PRKCI, PRKDC, PRSS1, PRSS3, PTCH1

Column: DataSheet_1.pdf-8-PTEN
Caption: tissue sample and the matched white blood cell sample from each patient (gene list, **Table S1**)  Click here for additional data file
Genes (39): PTK2, PTPN11, PTPN13, QKI, RAC1, RAC3, RAD50, RAD51, RAD51B, RAD51C, RAD51D, RAD54L, RAF1, RARA, RARG, RASGEF1A, RB1, RECQL4, RELN, RET, RHOA, RICTOR, RNF43, ROS1, RPTOR, RRM1, RUNX1, RUNX1T1, SBDS, SDC4, SDHA, SDHB, SDHC, SDHD, SETBP1, SETD2, SF3B1, SGK1, SKP2

Column: DataSheet_1.pdf-9-SLC34A2
Caption: tissue sample and the matched white blood cell sample from each patient (gene list, **Table S1**)  Click here for additional data file
Genes (37): SLC3A2, SMAD2, SMAD3, SMAD4, SMAD7, SMARCA4, SMARCB1, SMO, SOCS1, SOS1, SOX2, SPOP, SPRED1, SPRY4, SRC, SRSF2, SRY, STAG2, STAT3, STK11, STMN1, SUFU, TACC3, TAP1, TAP2, TEK, TEKT4, TERT, TET2, TGFBR2, THADA, TMEM127, TMPRSS2, TNFAIP3, TNFRSF11A, TNFRSF14, TNFRSF19

Column: DataSheet_1.pdf-10-TNFSF11
Caption: tissue sample and the matched white blood cell sample from each patient (gene list, **Table S1**)  Click here for additional data file
Genes (26): TOP1, TOP2A, TP53, TP63, TPMT, TSC1, TSC2, TSHR, TTF1, TUBB3, TYMS, U2AF1, UGT1A1, VAMP2, VEGFA, VHL, WAS, WRN, WT1, XPA, XPC, XRCC1, XRCC2, YAP1, ZNF217, ZNF703
